Paper: PMC11622152
Gene lists read by software from the paper's tables and supplementary files (Rummagene). Names were converted to human gene symbols, whatever the organism studied; row order is not kept.

Column: CAM4-13-e70470-s001.docx-0-Genes
Genes (431): ZBTB18, CAND1, SERPINA11, UBB, CFHR1, HNRNPCL2, RPS7, GAPDH, AHNAK, TGFB1, C5, MPO, ANTXR2, PON3, TGFBI, PGK1, INHBC, HSPA8, FGB, PLG, NID1, C6, C8A, TF, FGA, TFRC, ITGA2B, GSN, CA1, AHSG, COL6A3, GP5, H4C1, QSOX1, LDHB, HSPA5, FCGBP, MST1, TNC, FGG, HGFAC, KRT5, COLEC11, FBLN1, F13B, ARF3, GEN1, HYOU1, JCHAIN, FERMT3, FCGR3B, C8G, PZP, FRMD8, PLXDC2, TUBA4A, PROZ, EEF2, SELENOP, CAMP, PCBP2, CFHR5, APCS, PTPRG, MAN2A1, CFI, HSP90AA1, IGFALS, RBP4, COL18A1, RPS2, ACTN4, HBG1, MMRN2, C1R, KRT14, ROR1, SLC4A1, SERPIND1, ACTB, SLC3A2, ABCA1, CDK5, SERPINA5, KRT3, THBS1, ORM1, C3, FN1, HSPA1A, GSTM1, APOC3, CNDP1, SERPINA4, SERPING1, CST6, SLC22A9, PRTN3, CPS1, CDH5, COPA, SERPINC1, SERPINA7, MMP2, KRT8, HSPA4, KPNB1, APOF, CFL1, MMRN1, CAT, KRT16, APOE, CFD, HSP90B1, IGFBP3, IQSEC2, C1QB, VASN, VIM, C7, SPARC, KNG1, SERPINA10, LMAN2, GARS1, APOA1, MMP9, LTBP1, PTPRJ, S100A9, F11, KRT10, RPL4, TXN, PPIA, RAN, C4BPA, PROC, VCAM1, OIT3, SLC25A5, PRSS3, TUFM, NSUN2, ECM1, ANXA1, DBH, HSPD1, LCAT, IL1RAP, APOC2, RPS13, BCHE, SHBG, PF4, CSF1R, ALDOA, LBP, VCP, HYDIN, HNRNPK, PCOLCE, CALR, PRDX3, FCGR3A, CTBS, LYVE1, POSTN, EEF1A1, DCHS2, TP53I3, ASS1, RPS10, F9, TRIM28, RPL12, LCP1, RAB1A, CETP, RPS28, ANG, BPIFB1, LYZ, KRT6A, ICAM2, HBA1, TIMP1, CFB, C1RL, ALCAM, EFEMP1, MATR3, CPB2, CPN2, ABI3BP, LUM, C9, LRG1, A1BG, RPLP2, SERPINA1, PPBP, CFH, MSN, B2M, ITIH2, ANPEP, PDIA6, PLA2G7, SERPINF2, HPX, C1QC, PRDX2, HBB, UBA1, FAH, ENO1, PHB2, RPL6, FUCA2, C1QA, SERPINA6, APP, CAP1, TLN1, F13A1, GLIPR2, SFTPB, KRT1, HSPB1, PCYOX1, CKB, RECK, SAA4, EIF4A1, RPLP1, SERPINF1, AGT, GP1BA, ICOSLG, TUBB, APOA4, CFHR4, IHH, CD5L, TPI1, RPS4X, EEF1G, TRAP1, ITIH3, ITIH1, COL6A1, SELL, CLEC3B, FCN2, ADAMTS13, APOD, ANGPTL3, PRG4, GPI, KLKB1, MYO1A, ICAM1, ACTBL2, F12, CD163, COLEC10, F2, HSP90AB1, MINPP1, CRTAC1, CNTN1, CST3, SLC1A5, LTF, PGLYRP2, OLFM1, SPP2, APOC4, OAF, CP, HNRNPR, LGALS3BP, FETUB, MASP2, APOA2, PLAU, F10, LCN2, LOC102724971, MASP1, APOM, GPLD1, FRMPD4, CDC5L, ALB, RARRES2, CLTC, ACAT1, MYH9, ITIH4, ATP5F1A, CHL1, IGLL1, RAP1B, HBD, PDLIM1, PKM, MAN1A1, PIGR, HP, YWHAZ, HSPG2, CCT4, DDX3X, YWHAE, TUBA1B, CDH13, PCSK9, ORM2, CDH1, F5, ANXA2, CRP, YWHAB, FLNA, APMAP, PDIA3, HRG, FCN3, VNN1, HSPA9, SERPINA3, GC, GGH, PON1, SERBP1, SETSIP, APOL1, AFM, CD44, SAA1, MCAM, HLA-A, DKK3, H2BK1, AOC3, CLU, NRP1, ACTA2, HABP2, SOD2, VTN, TUBB4B, HNRNPH1, APOB, RPS8, TPM4, RPL31, LPA, DRG1, KRT13, RPL7, PTGDS, C4B, KRT7, CTSD, CA2, BTD, AMBP, DDX21, NAP1L1, TAGLN2, C4BPB, ALDOB, HPR, ATRN, MYBBP1A, C8B, KRT9, COMP, RPL30, LAMP2, BTBD7, MBL2, TTR, H2AC4, CD14, PROS1, NCAM1, GNG12, CDC42, F7, S100A8, MDH2, CAPZA1, TIMP2, GAREM1, C2, AZGP1, ATP5F1B, EGFL6, HNRNPU, PLTP, A2M, PI16, TNXB, RPL23, PGAM2, C4A, ADIPOQ, PFN1, APOH, PTGES3, DSG2, MAST4, G6PD, LDHA, APOC1, KRT2, PFDN6, SYNCRIP, GPX3, SOD3, VCL, CPN1, CFP, SMG8, VWF, C1S

Column: CAM4-13-e70470-s001.docx-1-Genes
Genes (45): KRT10, CFP, APOF, NAP1L1, SERPINC1, EEF2, SETSIP, RPLP1, ACTN4, HYDIN, ABCA1, TUBB4B, PON3, ANGPTL3, CFH, APMAP, DDX3X, PCBP2, MMRN2, UBA1, AMBP, EGFL6, C1R, PRSS3, POSTN, RPL23, YWHAE, HNRNPH1, FLNA, APOA2, KRT9, SLC4A1, HLA-A, MATR3, H2AC4, PGAM2, CFL1, CALR, GPI, GARS1, PGLYRP2, KPNB1, RPL6, HSPA4, KRT1

Column: CAM4-13-e70470-s001.docx-3-gene1
Genes (10): HNRNPH1, CFH, PGAM2, PON3, ANGPTL3, APOA2, PRTN3, ACTN4, HSPA4, CFP

Column: CAM4-13-e70470-s001.docx-3-gene2
Genes (12): APOF, APOA2, ABCA1, CFP, CFH, HSPA4, TUBB4B, MATR3, RPL23, HNRNPH1, C1R, GPI
